Paper: PMC7757890
Gene lists read by software from the paper's tables and supplementary files (Rummagene). Names were converted to human gene symbols, whatever the organism studied; row order is not kept.

Column: pone.0244356.s002.xlsx-MEAN-OVERALL; pone.0244356.s002.xlsx-MEAN-OVERALL_1; pone.0244356.s002.xlsx-POWER-OVERALL
Caption: The power of the analyses is reported in **S1 Table**  Power analysis of the study.(XLSX)  Click here for additional data file
Genes (5): C4B, CTRL, GNE, HYCC1, PRB1
